Paper: PMC8700945
Source: Rummagene, which extracts columns of genes from supplementary tables. Genes are given as human symbols even where the study used another organism, and not in the table's order.

Column: genes-12-02000.nxml--Interactor
Caption: of HMGN proteins with histones of the nucleosome core HIST1H2AG, HIST1H2BA, HIST1H3A, and HIST1H4A (**Table 4**)  BioGRID data of the five human HMGN interactions with the nucleosome core histones H2BA, H2AG, H2AB, H3A, and H4A and with the linker histone H1AHMGN1HMGN2HIST1H3AHIST1H2AGHIST1H1AHMGN3HMGN4HIST2H2ABHMGN5
Genes (9): H1-1, HMGN3, H2AC11, H2AC21, H3C1, HMGN4, HMGN1, HMGN5, HMGN2
